Paper: PMC3620664
Gene lists read by software from the paper's tables and supplementary files (Rummagene). Names were converted to human gene symbols, whatever the organism studied; row order is not kept.

Column: srep01630.nxml--age-EpiMod
Caption: strongly enriched for specific biological functions, which were also largely unique to each module (**Table 3**)  Biological significance of the 6 validated age-EpiMods derived in whole blood tissue. We list the seed (GAMP) defining the EpiMod, the size of the EpiMod, a significantly enriched biological function, the Benjamini-Hochberg false discovery rate (FDR) and example genes making up the EpiModFZD2SOX8GRIA2LCKCD247PLAT
Genes (6): CD247, GRIA2, FZD2, LCK, PLAT, SOX8
